Paper: PMC12627814
Source: Rummagene, which extracts columns of genes from supplementary tables. Genes are given as human symbols even where the study used another organism, and not in the table's order.

Column: 41598_2025_24366_MOESM1_ESM.docx-1-Gene
Genes (13): BRD4, BAX, MYC, PMAIP1, CFLAR, BBC3, FOS, BCL2, BCL2L11, EGR1, BID, HPRT1, NDRG1
